Gene lists read by software from the paper's tables and supplementary files (Rummagene). Names were converted to human gene symbols, whatever the organism studied; row order is not kept.

Genes (6): BCL2 BIRC5 KMT5A KRAS KRT81 PROM1
Column: pgpm-7-173.pdf-1-Gene

Genes (17): BRCA1 COL18A1 ESR1 IFNAR1 IL1A IL1R1 IL23R IQGAP1 KRAS MDM4 PDGFC RAD52 SGSM3 SNAI1 TGFBR1 TLR4 UGT2A3
Column: pgpm-7-173.pdf-3-ITGB4

Paper: PMC4126202
